Gene lists read by software from the paper's tables and supplementary files (Rummagene). Names were converted to human gene symbols, whatever the organism studied; row order is not kept.

Genes (6): AKAP12, CHCHD6, EFEMP1, GSDMC, LOXL1, PAX3
Column: main.nxml--Locus
Caption: or facial age–related trait (Figure 1). A subset of lead variants is presented in **Table 1**  Top 10 Independently Associated Lead Variants in GWASC9orf66- DOCK8GSDMCCHCHD6AC074093.1EFEMP1LOC100270679AKAP12PAX3LOXL1

Genes (68): AKAP12, ARAP2, ARL15, ATG5, BNC2, BRD1, C2, CBX8, CDC42EP3, CELF1, CEP112, CHCHD6, CHRNA5, CLEC18C, EFEMP1, EIF2B2, FADS1, FLACC1, FMN1, FRYL, GSDMC, HLA-A, HMGA2, IRF4, JAZF1, KITLG, KLHL6, LCORL, LHX1, LIMK1, LOX, LOXL1, MAP3K1, MC1R, MEMO1, MFAP4, MKLN1, MROH9, NAT2, NDFIP2, NFIC, NUCB2, P4HA2, PAX3, PCMTD1, PKP1, PPARG, PREP, RAD52, RALY, REEP3, RHOA, RNLS, RUNX2, SBF2, SEMA4D, SLC39A8, SLC45A1, SLC45A2, SRPK2, SYNE2, TIPARP, TRPS1, TWIST2, UBN1, WNT10A, ZBTB20, ZHX3
Column: mmc2.xlsx-S2-Locus
Caption: Supplementary Data

Genes (50): ACYP1, ALG12, AMT, ARAP2, ARL8A, ASIP, AXIN2, BDH2, BHLHE22, BNC2, CASP8, CBX8, CFAP65, DCAF16, DLX5, EDEM2, EFEMP1, FADS1, FNBP4, GSDMC, HMGA2, JAZF1, KANK1, KCNE4, KITLG, LHX8, LOX, LOXL1, MAP3K1, NFAT5, NUCB2, OCIAD1, OGFOD3, P4HA2, PPARG, REEP3, SCLY, SEMA4D, SNX18, SPRY2, SYNE2, TIPARP, TRPS1, UROC1, VEZF1, WNT5B, ZBTB20, ZEB2, ZHX3, ZNF143
Column: mmc2.xlsx-S4-ens_gene_id; mmc2.xlsx-S4-mol_name
Caption: Supplementary Data

Genes (1890): AAMP, AAR2, AARD, AARS1, ABCB6, ABCC5, ABCC8, ABCD4, ABCF3, ABHD11, ABHD14A, ABHD14B, ABHD17C, ABTB1, ACAD9, ACADM, ACER2, ACOT1, ACOT2, ACOT4, ACOT6, ACOT7, ACP2, ACR, ACSBG1, ACSF3, ACSL3, ACSL6, ACSS2, ACTA2, ACTBL2, ACTG1, ACY1, ACYP1, ACYP2, ADAMTS12, ADAMTS19, ADAMTS7, ADAMTSL1, ADCY8, ADCY9, ADH1A, ADH1B, ADH4, ADH5, ADH6, ADHFE1, ADIPOR2, ADIRF, ADM, ADM2, ADO, ADPGK, AFF4, AGBL2, AGXT2, AHCY, AHNAK, AKAP1, AKAP10, AKAP5, AKIP1, ALAS1, ALDH1L1, ALDH3A1, ALDH3A2, ALDH6A1, ALG1, ALG12, ALG3, ALKBH5, ALS2, ALX1, ALYREF, AMACR, AMBRA1, AMPD3, AMT, ANAPC11, ANGEL1, ANK3, ANKFN1, ANKRD11, ANKRD22, ANKRD34C, ANKRD45, ANKRD55, ANKS3, ANKZF1, AOX1, AP1G1, AP1S3, AP2M1, APEH, APOH, APRT, ARAP2, AREL1, ARFGAP2, ARHGAP1, ARHGAP11A, ARHGAP15, ARHGDIA, ARID3B, ARID5B, ARIH1, ARIH2, ARL15, ARL16, ARL8A, ARMC1, ARNT2, ARPC2, ARSA, ASAH1, ASAP1, ASB1, ASB4, ASCL5, ASIC4, ASIP, ASPSCR1, ASRGL1, ATAD1, ATG13, ATG7, ATG9A, ATL2, ATP10D, ATP11B, ATP2B1, ATP2B2, ATP6V1A, ATP6V1B2, ATPAF2, ATRIP, ATXN1L, ATXN7L1, AVEN, AXIN2, B3GAT3, B3GNT5, B4GALNT3, B9D1, BAIAP2, BANK1, BANP, BAP1, BATF, BAZ1B, BBOF1, BBS4, BCL2A1, BCL7B, BCS1L, BDH2, BEST1, BET1, BHLHE22, BICDL2, BIRC6, BMPR1A, BMPR2, BNC2, BOC, BPIFA1, BPIFA2, BPIFB1, BPIFB2, BPIFB4, BRIX1, BRK1, BSCL2, BSN, BUD23, BZW1, C11orf16, C11orf58, C12orf56, C16orf89, C16orf96, C17orf67, C1QTNF1, C1QTNF3, C1QTNF4, C1orf105, C20orf203, C2orf69, C3orf18, C3orf22, C3orf62, C4orf17, CA6, CABCOCO1, CACNA1C, CACNA1S, CACNA2D2, CACNA2D4, CACNG1, CACNG4, CACNG5, CALB2, CALCA, CALCB, CAMK2N2, CAMKV, CAMP, CAMSAP2, CAMTA1, CAND1, CAND2, CANT1, CAPN13, CAPN14, CARD14, CARF, CASD1, CASP10, CASP8, CATIP, CATSPERT, CBFA2T2, CBFA2T3, CBLIF, CBX2, CBX3, CBX4, CBX8, CCDC12, CCDC137, CCDC146, CCDC171, CCDC191, CCDC33, CCDC40, CCDC57, CCDC71, CCDC71L, CCDC77, CCDC85A, CCDC86, CCDC88A, CCL24, CCL26, CCM2L, CCN3, CCNI2, CCNL1, CCNO, CD276, CD5, CD6, CD7, CD93, CDC20B, CDC25A, CDC42EP3, CDC42SE2, CDH1, CDH15, CDH3, CDHR3, CDHR4, CDIP1, CDK1, CDK10, CDK15, CDK20, CDK5R2, CDK5RAP1, CDT1, CEBPZ, CELF1, CELSR3, CEMIP, CENPE, CENPL, CENPX, CEP112, CEP120, CEP131, CEP250, CEP290, CEP295NL, CEP41, CEP95, CFAP100, CFAP161, CFAP36, CFAP44, CFAP61, CFAP65, CFAP92, CFLAR, CH25H, CHAC2, CHCHD3, CHCHD6, CHD6, CHKB, CHMP1A, CHMP4B, CHMP6, CHPF, CHRD, CHRM1, CHRM4, CHRM5, CHRNA3, CHRNA5, CHRNA7, CHRNB4, CHST13, CHSY3, CHTF8, CHURC1, CIB2, CIMAP1B, CIMAP1C, CIMIP6, CISD2, CISH, CKAP5, CKS2, CLCN2, CLDN3, CLDN4, CLDN9, CLEC18A, CLEC18C, CLHC1, CLIP2, CLK3, CLSTN1, CMTR2, CNBD2, CNGA1, CNOT7, CNOT9, CNPPD1, CNTF, CNTLN, COG4, COG8, COIL, COL1A2, COL6A3, COL7A1, COLEC10, COMMD4, COMMD7, COMMD8, COPG1, COPG2, COPS8, COQ6, CORIN, CORO7, COX11, COX5A, CPA1, CPA4, CPA5, CPLX3, CPNE1, CPNE7, CPSF7, CPT1B, CPVL, CRABP1, CREB3L1, CREB5, CRELD2, CRH, CRIM1, CRNKL1, CRYZ, CSF2, CSGALNACT1, CSK, CSKMT, CSNK1D, CSNK1G3, CSNK2A3, CSPG4, CSPG5, CSRP1, CSTL1, CSTPP1, CTDSP1, CTNNBIP1, CTR9, CTRL, CTSH, CTSL, CTU2, CUEDC1, CUL3, CWH43, CXCR1, CXCR2, CXXC4, CYB561A3, CYB561D2, CYB5B, CYBA, CYBC1, CYCS, CYP11A1, CYP1A1, CYP1A2, CYP1B1, CYP27A1, CYP2R1, CYP7B1, CYRIB, CYTH1, DAG1, DAGLA, DALRD3, DAPK1, DAPP1, DARS2, DBNDD1, DCAF16, DCAF4, DCUN1D1, DCUN1D4, DCXR, DDB1, DDB2, DDIT4L, DDX19A, DDX19B, DDX28, DDX4, DDX5, DDX59, DEF8, DENND2B, DENND4C, DENND5A, DENND6B, DES, DGKE, DHRS7B, DHX29, DHX30, DHX57, DIRAS2, DLGAP4, DLST, DLX5, DLX6, DMRT1, DMRT2, DMRT3, DNAAF8, DNAH1, DNAH17, DNAJA3, DNAJA4, DNAJB14, DNAJB2, DNAJB8, DNAJC11, DNAJC19, DNAJC21, DNAJC30, DNAJC5B, DNAL1, DNASE1, DNM3, DNMT3B, DNPEP, DOCK10, DOCK3, DOCK8, DPEP1, DPEP2, DPEP3, DPF3, DPY30, DRC3, DRC4, DRD3, DRG2, DSN1, DTHD1, DTX2, DTX4, DUS1L, DUS2, DUSP6, DUSP7, DVL3, DYNC1I1, DYNLL2, DYNLRB1, DYRK2, E2F1, ECE2, EDC3, EDEM2, EDNRB, EEF1G, EEF2KMT, EEFSEC, EFCAB12, EFCAB8, EFCC1, EFEMP1, EHD3, EIF2AK2, EIF2B2, EIF2B5, EIF2S2, EIF3H, EIF4A3, EIF4G1, EIF4G2, EIF4H, EIF6, ELF3, ELP6, EMC3, EMC4, EMC7, EMCN, EMILIN3, EML3, EML6, ENDOV, ENGASE, ENO1, ENPP7, ENTPD5, EPB41L1, EPHA4, EPHB3, EPN2, EPRS1, EPX, ERC1, ERFE, ERG28, ERGIC3, ERICH3, ERLEC1, ERN1, ERRFI1, ERVMER34-1, ESM1, ESPN, ESPNL, ESR2, ESRP2, ESRRB, ETFA, EVPLL, EXOC4, EXOSC6, EXT1, F2, FAAP100, FADS1, FADS2, FADS3, FAH, FAM111A, FAM111B, FAM117B, FAM124B, FAM131A, FAM161B, FAM180B, FAM184B, FAM219B, FAM25A, FANCA, FANCD2, FANCD2OS, FARSB, FAS, FASLG, FASN, FBLN2, FBXL14, FBXO22, FBXW10, FBXW12, FCF1, FEN1, FEV, FEZ2, FGL1, FGL2, FIP1L1, FIRRM, FKBP6, FLACC1, FLII, FLVCR2, FMN1, FMO1, FMO2, FMO3, FMO4, FN3K, FN3KRP, FNBP4, FNIP1, FNTB, FOLH1, FOS, FOXA2, FOXD4, FOXK2, FPGT, FPGT-TNNI3K, FRYL, FSCN2, FST, FSTL4, FTH1, FTMT, FUT8, FXR1, FZD7, FZD9, GAA, GABRB1, GADD45G, GALM, GALNS, GALNT14, GALNT18, GALNT4, GANAB, GAP43, GAS1, GCGR, GDF5, GDF9, GEMIN6, GGT7, GHRL, GID4, GLB1L, GLIS2, GLT8D1, GLUD1, GLYAT, GLYATL1, GLYATL2, GLYCTK, GLYR1, GMPPB, GMPS, GNA13, GNAI2, GNAT1, GNG11, GNG3, GNL3, GNS, GOLGA6B, GOLGA6C, GOLGA8A, GOLGA8B, GOLGA8K, GOLGA8N, GOLGA8O, GORAB, GP9, GPATCH11, GPATCH2L, GPBAR1, GPBP1, GPR153, GPR157, GPR25, GPR37L1, GPR62, GPR75, GPS1, GPX1, GPX2, GPX8, GRAMD1C, GRAP, GREM1, GRIP1, GRM2, GSAP, GSDMC, GSS, GTF2H1, GTF2IRD1, GTF2IRD2, GTF2IRD2B, GZF1, H1-10, H2AZ1, H6PD, HARBI1, HAS3, HAUS6, HCFC1R1, HCN4, HDAC10, HDAC11, HDAC4, HEATR4, HEATR5B, HELB, HELZ, HEMK1, HES2, HES6, HEXA, HEXD, HGS, HIBADH, HINT1, HIP1, HLF, HMCES, HMG20A, HMGA2, HMOX2, HNRNPA2B1, HNRNPLL, HOXA1, HOXA11, HOXA13, HOXA2, HOXA3, HOXA4, HOXA5, HOXA6, HOXA7, HOXA9, HPS5, HRH1, HSPA2, HSPA4, HSPB1, HSPB3, HYAL1, HYAL2, HYAL3, HYCC2, HYDIN, HYKK, IARS2, ICA1L, ICMT, IDH3A, IFIT1, IFIT1B, IFIT2, IFIT3, IFIT5, IFRD2, IFT122, IFT38, IFT43, IFT54, IGFBP2, IGFBP5, IGFN1, IHH, IHO1, IL13, IL16, IL17REL, IL31RA, IL32, IL34, IL4, IL5, IL6ST, ILKAP, IMP3, IMPDH2, INAVA, INCENP, INHA, INKA1, INSC, INSM1, INSYN1, INTS10, INTS5, IP6K1, IP6K2, IPO7, IPO9, IQCF1, IQCF2, IQCF3, IQCF6, IQSEC1, IQSEC3, IRAG1, IRAK2, IRAK3, IREB2, IRF1, ISCA2, ISL2, ISLR, ISLR2, IST1, ISY1, ITCH, ITGA1, ITGA2, JAZF1, JDP2, JMJD1C, KANK1, KATNBL1, KBTBD12, KCNAB1, KCNC1, KCNE4, KCNH5, KCNJ11, KCNJ12, KCTD18, KDM5A, KIAA2012, KIF14, KIF1B, KIF20B, KIF21B, KIF3A, KIF9, KIFAP3, KITLG, KIZ, KLF13, KLF15, KLHDC10, KLHDC7B, KLHDC8B, KLHL18, KLHL20, KLHL21, KLHL24, KLHL30, KLHL6, KLLN, KMT2E, KYNU, LAD1, LAMB2, LAMP3, LAMTOR3, LAP3, LAT2, LBHD1, LCAT, LCLAT1, LCORL, LDB2, LDB3, LDHA, LDHAL6A, LDHC, LEAP2, LEKR1, LEMD3, LGALS3BP, LGALS9B, LGALS9C, LGR6, LHFPL3, LHX8, LIMK1, LIN52, LINGO1, LIPA, LIPF, LIPJ, LIPK, LIPM, LIPN, LLGL1, LLPH, LMAN1L, LMF2, LMO1, LMOD1, LMTK1, LNX1, LOX, LOXL1, LPCAT4, LPIN3, LPL, LPXN, LRP4, LRRC10B, LRRC37A3, LRRC45, LRRC66, LRRC74A, LRRFIP1, LRRIQ1, LRRIQ3, LRRN4CL, LRTM2, LSAMP, LSMEM2, LTBP1, LTBP2, LYPLAL1, LYRM7, LYVE1, LZIC, LZTS1, MADD, MAFB, MAFG, MAGEF1, MAIP1, MAL2, MAN2C1, MANBA, MANBAL, MANF, MAP1LC3A, MAP1LC3BP1, MAP2K3, MAP3K1, MAP4, MAP6D1, MAPK11, MAPK12, MAPK7, MAPK8IP2, MAPKAPK3, MAPRE1, MARVELD3, MAX, MBD4, MC1R, MCCC1, MCF2L2, MCIDAS, MCM2, MCRIP1, MDH2, MDK, MED28, MED30, MEFV, MEMO1, MESD, MEST, METAP1, METTL13, METTL18, METTL27, MFAP4, MGAT4C, MGLL, MGRN1, MICU3, MIDEAS, MIEF2, MIER3, MILR1, MINAR1, MINPP1, MIOX, MISO1, MKLN1, MKRN2, MKRN2OS, MKS1, MLC1, MLF1, MLH3, MLPH, MLXIPL, MMD, MMP24, MMP25, MMRN2, MOCS2, MOGAT1, MON1A, MORF4L1, MORN2, MOV10L1, MPEG1, MPI, MPO, MPP4, MRGPRX3, MROH8, MRPL12, MRPL16, MRPL44, MRPS23, MS4A1, MS4A12, MS4A14, MS4A15, MS4A2, MS4A3, MS4A4A, MS4A4E, MS4A5, MS4A6A, MS4A6E, MS4A7, MS4A8, MSH4, MSI2, MSRB3, MST1, MST1R, MTA2, MTCH2, MTCL2, MTFR1, MTHFD1, MTHFS, MTIF2, MTMR7, MTREX, MTSS2, MTTP, MTUS1, MVD, MYADML2, MYBPC3, MYCBP2, MYH7B, MYL9, MYO15A, MYOC, MYOD1, MYRF, NAA20, NAA50, NAA60, NAA80, NAGPA, NAMPT, NAPB, NARF, NAT1, NAT2, NATD1, NAV1, NBEAL2, NCAPG, NCAPH2, NCF1, NCKIPSD, NCOA6, NCR3LG1, NDFIP2, NDRG3, NDUFA10, NDUFAF3, NDUFAF7, NDUFAF8, NDUFB3, NDUFS3, NDUFS4, NECAB3, NEIL1, NEK4, NEK9, NEO1, NFAT5, NFATC3, NFE2L3, NFKB1, NFS1, NFXL1, NHEJ1, NICN1, NIF3L1, NINJ2, NIP7, NIPAL1, NISCH, NKX2-2, NKX2-4, NLRC4, NME6, NMNAT1, NMRAL1, NOB1, NOG, NOL11, NOL4L, NOL9, NOP10, NOP58, NOTUM, NPC2, NPLOC4, NPR3, NPRL2, NPTN, NPTX1, NQO1, NR1H3, NR5A2, NRBF2, NRG4, NRIP3, NRN1L, NSUN5, NT5DC2, NTMT2, NTS, NUCB2, NUDT16L1, NUMB, NUP160, NUP210, NUTF2, NUTM1, NUTM2A, NUTM2D, NWD2, NXF1, NXNL2, NXT1, OBI1, OBSL1, OCIAD1, OCIAD2, OGFOD3, OPN4, OR2C1, OR4C3, OR5B21, ORC2, ORC5, OSBPL11, OSBPL3, OTOG, OTUD7A, OXLD1, P4HA2, P4HB, P4HTM, PABPN1L, PACSIN3, PAM16, PANK1, PANX2, PAPLN, PAPSS2, PARK7, PARL, PARP3, PATL1, PAX1, PBRM1, PCBP4, PCDH9, PCM1, PCTP, PDE3B, PDE6G, PDE7A, PDF, PDGFRL, PDK4, PDLIM4, PDPR, PEAK1, PEG10, PELO, PER2, PER3, PFKFB4, PGA3, PGA5, PGBD4, PGCKA1, PGF, PGM2, PGS1, PHF13, PHF20, PHF21A, PHF7, PHLDA3, PHLPP2, PIEZO1, PIGC, PIGK, PIGU, PIK3C2A, PIK3CD, PIK3CG, PIM3, PITPNC1, PKMYT1, PKP1, PLA2G15, PLAGL2, PLCD4, PLCG1, PLCH1, PLEKHA7, PLEKHG3, PLEKHG5, PLIN2, PLPP1, PLXNA1, PLXNA4, PLXNB1, PLXNB2, PML, PNKD, PNMA1, PNPT1, POC1A, POC1B, PODXL, PODXL2, POFUT1, POLG2, POLR2G, POLR2H, POM121, POM121C, POMZP3, PON1, PON2, PON3, POR, POU4F1, PPA2, PPARG, PPCDC, PPIC, PPIL3, PPL, PPM1M, PPP1R12B, PPP1R27, PPP1R36, PPP1R9A, PPP2R5E, PPP3CA, PPP4R3B, PPP6R2, PRDM6, PRDX6, PRKAR2A, PRKCA, PRKD3, PRLR, PRMT2IP, PRMT7, PROCR, PROX2, PRPF19, PRPSAP2, PRR16, PRR23E, PRRC2C, PRRX1, PSD3, PSEN1, PSMA4, PSMB10, PSMC3, PSMD12, PSMD2, PSME4, PSTPIP1, PTEN, PTGDR2, PTGR2, PTH1R, PTPMT1, PTPN12, PTPN23, PTPN7, PTPN9, PTPRJ, PTPRN, PTX3, PUS7, PXMP4, PYCR1, QARS1, QDPR, QPCT, QRICH1, QTGAL, QTMAN, QTRT2, RAB15, RAB17, RAB3GAP2, RAB3IL1, RAB40B, RAB43, RAB5IF, RAB7A, RABGGTB, RABL2B, RAC3, RAD1, RAD21, RAD50, RAD52, RAD54L2, RAF1, RAI14, RALGAPA2, RALY, RAMP1, RAPGEF6, RAPSN, RASGRF1, RASGRP3, RASL11B, RASSF1, RASSF3, RASSF9, RBFOX3, RBL1, RBM12, RBM25, RBM26, RBM39, RBM44, RBM5, RBM6, RBP7, RC3H1, RCN2, REC114, REEP3, RELL1, RELN, RERE, RESP18, RETREG2, RFC2, RFNG, RGS6, RGS9, RHBDD2, RHOA, RHOBTB1, RHOJ, RIC3, RIN2, RINT1, RLIG1, RMDN2, RNF112, RNF123, RNF141, RNF166, RNF207, RNF213, RNLS, RNPEP, ROGDI, ROM1, ROMO1, ROPN1B, RPL13, RPL27A, RPL29, RPL32, RPN1, RPN2, RPP25, RPS13, RPS27A, RPS6, RPS6KL1, RPTOR, RRAGA, RRP15, RRS1, RSBN1L, RSRC1, RTKN2, RTN4, RUFY4, RUVBL1, RXFP3, RYR3, S1PR3, SAA1, SAA4, SAAL1, SACK1C, SACK1G, SAMD12, SAMHD1, SAXO1, SAXO4, SBF1, SBF2, SCAMP2, SCAMP5, SCAND1, SCAP, SCAPER, SCFD2, SCG2, SCG5, SCGB1A1, SCGB1D2, SCGB2A1, SCGB2A2, SCLY, SCO2, SCPEP1, SCUBE2, SCYL3, SDHAF2, SDHAF3, SEC13, SEC14L5, SEC61A1, SECISBP2, SECTM1, SELE, SELENOO, SELL, SEM1, SEMA3F, SEMA3G, SEMA4D, SEMA7A, SEPTIN12, SEPTIN8, SERGEF, SERPINC1, SERPINE2, SETD2, SETD9, SF3B3, SGCB, SGCE, SGO2, SGPP1, SGPP2, SGSH, SH2D4A, SH2D7, SH3GL2, SHANK3, SHC3, SHISA4, SHISA5, SHLD2, SHMT1, SHOX2, SHROOM1, SIDT1, SIN3A, SIPA1L1, SIRT7, SKAP2, SKIC8, SLA2, SLAIN1, SLAIN2, SLC10A4, SLC11A1, SLC12A6, SLC15A3, SLC16A12, SLC16A3, SLC18A1, SLC22A10, SLC22A25, SLC22A31, SLC22A4, SLC22A5, SLC22A8, SLC22A9, SLC23A3, SLC25A10, SLC25A13, SLC25A20, SLC25A33, SLC26A11, SLC26A6, SLC2A5, SLC2A7, SLC30A10, SLC30A6, SLC30A8, SLC33A1, SLC38A10, SLC38A9, SLC39A13, SLC39A8, SLC41A3, SLC44A5, SLC45A1, SLC45A2, SLC47A1, SLC47A2, SLC4A3, SLC5A10, SLC6A1, SLC6A11, SLC6A12, SLC6A13, SLC6A15, SLC7A2, SLC7A6, SLC9B1, SLC9B2, SLC9C2, SLX4, SMARCA2, SMARCC1, SMCR8, SMIM22, SMPD3, SMURF2, SNAI3, SNCAIP, SNCG, SNTA1, SNTB2, SNUPN, SNX10, SNX18, SNX2, SNX24, SNX33, SOCS3, SOWAHA, SOX2, SOX6, SPAG4, SPAST, SPATA17, SPATA18, SPATA2L, SPATA33, SPATS2L, SPCS1, SPDYE12, SPDYE18, SPDYE5, SPECC1, SPEF2, SPEG, SPG7, SPI1, SPICE1, SPIN1, SPINK8, SPIRE2, SPMIP4, SPRY2, SPSB1, SPTB, SPTBN1, SRFBP1, SRL, SRPK2, SRRM3, SRSF7, SSC4D, SSR3, SSTR4, ST3GAL2, ST6GALNAC3, ST6GALNAC5, STAB1, STAMBPL1, STARD5, STK11IP, STK16, STK33, STK36, STOML1, STRA6, STRADB, STRIT1, STRN, STX1A, STX3, STX5, STXBP4, STYXL1, SUCO, SULT6B1, SUMO1, SWAP70, SYCE3, SYNDIG1L, SYNE2, SYPL1, SYT2, SYT7, TACR3, TAF6L, TAFA5, TAMM41, TANGO6, TARS1, TAS1R1, TAT, TATDN2, TAX1BP1, TBC1D1, TBC1D16, TBC1D21, TBC1D2B, TBC1D30, TBCD, TBK1, TBL2, TCF25, TCN1, TCTA, TEC, TEPSIN, TERF2, TET2, TEX2, TEX264, TFAP4, TFPI2, TGFB2, TGFB3, TGIF2, THAP11, THAP3, THBD, THPO, TIGD7, TIGIT, TIMM17A, TIMP2, TIMP4, TIPARP, TKFC, TLDC2, TLNRD1, TLR9, TM9SF4, TMA7, TMBIM1, TMBIM4, TMC3, TMED10, TMED3, TMED6, TMEM100, TMEM109, TMEM11, TMEM115, TMEM132A, TMEM138, TMEM179B, TMEM198, TMEM201, TMEM209, TMEM216, TMEM223, TMEM237, TMEM258, TMEM26, TMEM266, TMEM40, TMEM41B, TMEM60, TMEM89, TMEM9, TMEM9B, TMTC3, TNFRSF11B, TNFRSF12A, TNFRSF25, TNFRSF9, TNFSF18, TNFSF4, TNNC1, TNNI1, TNNI3K, TNNT2, TNP1, TNS1, TOM1L1, TOM1L2, TOP1, TOP3A, TP53INP2, TPH1, TPRA1, TRABD, TRAIP, TRAK2, TRAP1, TRAPPC2L, TREX1, TRIM25, TRIM50, TRIM55, TRIM66, TRIM73, TRIM74, TRMT10A, TRPC4AP, TRPM1, TRPS1, TSEN2, TSG101, TSLIG3A, TSNAXIP1, TSPAN19, TSPAN3, TSPYL6, TTC23L, TTC27, TTC9C, TTLL4, TTLL5, TUB, TUBA4A, TUBA4B, TUBB3, TUBGCP6, TUSC2, TUT1, TVP23B, TWF2, TWIST2, TXK, TXNRD3, TYMP, TYW3, TYW5, UBA7, UBALD1, UBE2D3, UBE2F, UBE2H, UBE2Q2, UBE2T, UBE4B, UBL7, UBN1, UBXN1, UCN2, UEVLD, UGT3A2, ULK2, ULK3, UPK3B, UQCC1, UQCC3, UQCC5, UQCRC1, UQCRQ, UROC1, USF3, USH1C, USP19, USP22, USP36, USP37, USP4, USP46, USP47, UTP23, UTP4, UTS2, UTS2R, VAC14, VAMP3, VAMP4, VASH1, VASN, VEPH1, VEZF1, VGLL4, VHL, VIL1, VIT, VPS37A, VPS37C, VPS37D, VPS4A, VPS50, VPS8, VPS9D1, VSX2, VWA5B2, VWCE, VXN, WAPL, WDFY1, WDR12, WDR45B, WDR6, WDR74, WDR82, WDR89, WEE1, WIF1, WNK1, WNT10A, WNT5B, WNT6, WNT7A, WWP2, XDH, XPOT, XRN2, YEATS2, YIPF4, YLPM1, YWHAG, ZAR1, ZBED4, ZBED5, ZBTB1, ZBTB20, ZBTB25, ZBTB3, ZBTB48, ZC2HC1C, ZC3H18, ZC3HC1, ZDHHC2, ZDHHC23, ZEB2, ZFAND2B, ZFAND6, ZFP90, ZFP91, ZFPM1, ZFYVE1, ZHX3, ZMYND10, ZNF142, ZNF143, ZNF174, ZNF19, ZNF200, ZNF205, ZNF213, ZNF23, ZNF263, ZNF276, ZNF281, ZNF341, ZNF365, ZNF408, ZNF410, ZNF469, ZNF474, ZNF500, ZNF589, ZNF597, ZNF750, ZNF75A, ZNF778, ZNF80, ZNF821, ZNG1A, ZP1, ZP3, ZSCAN10, ZSCAN32, ZXDC
Column: mmc2.xlsx-S5-ens_gene_id
Caption: Supplementary Data

Paper: PMC7685007 (part 1 of 2)
